Paper: PMC11180390
Gene lists read by software from the paper's tables and supplementary files (Rummagene). Names were converted to human gene symbols, whatever the organism studied; row order is not kept.

Column: 12964_2024_1704_MOESM7_ESM.docx-0-Antibody
Genes (5): FOXL2, NR2F2, SOX9, POU5F1, AMH
